Paper: PMC5414074
Source: Rummagene, which extracts columns of genes from supplementary tables. Genes are given as human symbols even where the study used another organism, and not in the table's order.

Column: mp201669a.nxml--Gene_symbol; mp201669x3.xlsx-Table_S2-Unnamed_12
Caption: a LOF mutation despite their high intolerance, EHD1, KLF4, KMT2C, MACF1, UNC13B and XPO4 (**Table 2**)  New candidate genes for BD from whole-exome sequencingGene symbolMACF1UNC13BKMT2CEHD1XPO4KLF4
Genes (70): AAGAB AKAP12 ANKRD16 ATG4C AZIN2 C19orf44 CAMKK2 CCDC116 CCDC88A CCKBR CDH23 CHPF2 CHTF18 CLCN6 CSAD DCHS1 DDHD1 DDX42 DMXL2 DNAH9 DOCK10 DSEL EHD1 EXOC1 FAM135B FYTTD1 GLI3 GRIN3A GSTM3 HEPACAM HIVEP2 HYPK KLF4 KLKB1 KMT2C LAMB3 LENG8 LGR5 LIN52 LMX1A LZTR1 MACF1 MASTL MC4R MDN1 MOGAT1 MSANTD1 MYBPC3 MYH6 MYO10 OR1S2 PDGFB PGAP1 PHF3 PKP3 PLCD3 PLCG1 PROC RLIM RREB1 SMG1 SMS TEDC1 TMPRSS11D TSPOAP1 UNC13B UVRAG VAMP4 XPA XPO4

Column: mp201669a.nxml--Intolerant_genes_hit_byLOF_mutations
Caption: a LOF mutation despite their high intolerance, EHD1, KLF4, KMT2C, MACF1, UNC13B and XPO4 (**Table 2**)  New candidate genes for BD from whole-exome sequencingGene symbolMACF1UNC13BKMT2CEHD1XPO4KLF4
Genes (6): EHD1 KLF4 KMT2C MACF1 UNC13B XPO4

Column: mp201669x3.xlsx-Table_S2-Unnamed_7
Caption: Click here for additional data file
Genes (69): AAGAB AKAP12 ANKRD16 ATG4C AZIN2 C19orf44 CAMKK2 CCDC116 CCDC88A CCKBR CDH23 CHPF2 CHTF18 CLCN6 CSAD DCHS1 DDHD1 DDX42 DMXL2 DNAH9 DOCK10 DSEL EHD1 EXOC1 FAM135B FYTTD1 GLI3 GRIN3A GSTM3 HEPACAM HIVEP2 KLF4 KLKB1 KMT2C LAMB3 LENG8 LGR5 LIN52 LMX1A LZTR1 MACF1 MASTL MC4R MDN1 MOGAT1 MSANTD1 MYBPC3 MYH6 MYO10 OR1S2 PDGFB PGAP1 PHF3 PKP3 PLCD3 PLCG1 PROC RLIM RREB1 SMG1 SMS TEDC1 TMPRSS11D TSPOAP1 UNC13B UVRAG VAMP4 XPA XPO4

Column: mp201669x3.xlsx-Table_S2-Unnamed_17
Caption: Click here for additional data file
Genes (68): AAGAB AKAP12 ANKRD16 ATG4C C19orf44 CAMKK2 CCDC116 CCDC88A CCKBR CDH23 CHPF2 CHTF18 CLCN6 CSAD DCHS1 DDHD1 DDX42 DMXL2 DNAH9 DOCK10 DSEL EHD1 EXOC1 FAM135B FYTTD1 GLI3 GRIN3A GSTM3 HEPACAM HIVEP2 KLF4 KLKB1 KMT2C LAMB3 LENG8 LGR5 LIN52 LMX1A LZTR1 MACF1 MASTL MC4R MDN1 MOGAT1 MSANTD1 MYBPC3 MYH6 MYO10 OR1S2 PDGFB PGAP1 PHF3 PKP3 PLCD3 PLCG1 PROC RLIM RREB1 SMG1 SMS TEDC1 TMPRSS11D TSPOAP1 UNC13B UVRAG VAMP4 XPA XPO4

Column: mp201669x4.xlsx-Sheet1-Table_S3_List_of_75_Genes_Subjected_to_Gene_Ontology_Enrichment_Analyses
Caption: Click here for additional data file
Genes (74): ARHGEF10 AZIN2 BLTP1 CAMK4 CAMKK2 CANX CCDC116 CCDC39 CCDC88A CCKBR CDH23 CEACAM18 CEP104 CHTF18 CSAD DCHS1 DDHD1 DDX10 DDX42 DMXL2 DPYD DSCAM DSEL EHD1 EVC2 EXOC1 FAM135B FAM13C FCGBP FYTTD1 GLI3 GPR153 GSTM3 H2AC11 H2AZ2 HECTD1 HEPACAM IFT140 IGFL2 INHBC INPP5A KLF4 KLK13 KMT2C LIN52 MACF1 MASTL MBTPS1 MDN1 MOGAT1 MYH6 PAPPA2 PDGFB PHF23 PHF3 PKP3 PLCD3 PLCG1 PML PROC RBP3 RLIM SLC17A1 SLC26A8 SMG1 SMS SPIB SSBP3 TMPRSS11D TSPOAP1 UNC13B VAMP4 XPR1 ZNF530
